Paper: PMC13050664
Gene lists read by software from the paper's tables and supplementary files (Rummagene). Names were converted to human gene symbols, whatever the organism studied; row order is not kept.

Column: Table1.xlsx-TableS1-Unnamed_1
Genes (2026): PUM3, PTGFRN, MST1R, DDX21, KIAA2013, MTAP, UCHL5, RAB25, PPP2R2A, DPYSL2, GALNT7, RARS1, MAPK3, USP46, CXADR, ALDOA, KRT10, FLNB, CNNM3, GDPD5, CTNNA1, ENO1, FKBP3, PRKAR1A, TOP1, SNX6, CCT5, MOB1A, UGGT1, ARL6IP1, ALDH16A1, BTN2A1, ACVR1B, ACTBL2, CLTB, HSPA1B, ATP8B1, CDH1, AK1, EPCAM, FASN, PI4K2A, RHOG, VPS29, LAMB1, LMAN1, P4HB, GRB2, SGPL1, ZDHHC13, SLC38A1, TMEM237, LLGL2, ENPP1, ILKAP, DEPDC1B, GSK3B, TUBA4A, PSAT1, RCC1, RCN1, SNTB2, VIM, LMNA, CLCN4, FLOT2, MGRN1, TPMT, SCAMP2, PCYT2, UNC45A, RAP1GDS1, NAA10, TPBG, TCP1, TMED2, TMEM94, ATP5F1A, MPI, PEBP1, SNAP23, RIC8A, RAC1, AASDHPPT, IGF2BP3, UTRN, TNIK, AKR7A2, H2BC21, CEP55, CPNE3, NIF3L1, KIF13A, DEK, DNAJC2, RAB6A, CYB5B, SMARCC2, DDX3X, BLMH, PEDS1-UBE2V1, VAC14, STX12, SLC35B2, BPNT1, LYPLA1, IGF1R, EPHA2, PDHA1, ADCY9, B4GALT5, SEC16A, SRSF4, KIF5B, H2AC8, MCM5, TOLLIP, PACSIN3, ALPL, CNDP2, SSRP1, TBC1D10B, PSMB5, TTYH3, ROR1, CLDN1, STK24, PPP2R1A, VPS4A, CLDN3, TARDBP, TUFM, TPP2, PROCR, RAB11FIP1, CARHSP1, GMPPA, HSPA2, SRA1, SMARCC1, ITCH, HMGA2, DYNC1H1, TOMM40, ARF1, GOLGA5, PGD, ABCB6, NHERF1, RAB33B, RAB5B, NID2, VAPA, LIN7C, TMEM109, MMP1, WDR18, CDK9, PODXL, PDCD6, CPSF1, SLC19A1, TGOLN2, CTNNB1, AP1G1, NAGK, TRA2B, PANX1, VMA22, CTDSP1, ACTL6A, RAB8B, HADHB, VDAC3, LAMC1, PRKDC, MDP1, NCEH1, TMEM87B, FBXL20, FBL, VPS28, ILF3, TLN2, XPO7, PSMC3, DYNC1I2, PTGES2, ZC3HAV1, COL4A2, PRPS1, SF3A1, AHSA1, CTSH, YIPF2, TP53RK, LRRC57, ENTPD2, RAP2A, GRTP1, CLTA, SND1, PRPF31, AP3B1, PARK7, MYBBP1A, ABCC4, HNRNPA1, CELF1, CKB, CARMIL1, TWF1, PTPN2, KRT8, CLIC1, IGSF3, ADA, WASHC4, ARPC3, H4C12, DNAJC13, COPS6, RNPEP, HSP90B1, ATP9A, ATP11C, EIF4A1, PRKAA1, KLRG2, PGM3, KIF23, EFR3A, TJP1, ATP6V1B2, H4C14, EIF3E, KPNA1, ITM2B, SRP72, SLC25A5, CSNK1G3, BPNT2, PTPRJ, FH, TOMM70, CDC42, ANXA5, PSMA3, PLSCR1, PSMD3, FAH, CFL2, UGDH, STMN1, RALGAPB, SKIC8, HNRNPA3, BLVRA, PRKAG1, SAR1A, ISYNA1, HSP90AA1, KHSRP, RHBDF1, PGM1, IPO9, PMVK, GBE1, EIF5, STX4, ANO6, RPL7, TAGLN2, GSS, ADAR, GNAQ, CKAP5, TMEM63B, SPPL2A, ZDHHC20, H1-5, COPB1, ABCC5, CAPZA2, PAFAH1B1, RAB5C, CLCN3, H4C3, TGFBR2, NSFL1C, SLC2A1, ARHGDIB, PFKP, H4C15, AGK, FGFR1, EHD4, SURF4, IST1, CTNND1, LRRC8C, PDCD2L, F11R, TRHDE, SRC, EXOC1, DDX19A, PSMC2, STOM, MELTF, NUMB, KIDINS220, CDH2, MAT2A, ACE2, ERLIN2, CAND1, ROCK2, HMGA1, TCAF1, CD151, EEA1, MSLN, DNAJB1, LAMP2, RPL27A, UBE2V1, ERLIN1, SRSF7, PSMA5, ACP2, SKIC3, EIF2S3, NUCB1, CWF19L1, SUPT16H, PSMD5, SPAG1, FGFBP1, DRG1, PLCD3, TKFC, L1CAM, GNS, UBE2Z, TM9SF2, YIF1B, RNH1, PATJ, GCN1, RAB34, ME1, HNRNPC, SRPRB, GOLGB1, MTOR, HNRNPU, PSMB6, HNRNPF, TPM2, SHMT1, NT5C, THOP1, WARS1, PTPRS, H4C5, FAF1, SLC16A10, MARCKSL1, MCM2, STXBP3, HLA-C, NUCB2, NT5C2, UGP2, SART3, COPS5, CNOT1, MAGED2, CSPG5, TPM3, MAP2K1, SLC6A9, ALDH9A1, SERINC1, ANXA7, A2M, PLXNA1, SMARCA5, PATL1, PICALM, G3BP1, NCKAP1, PSMA6, TSPAN15, MACROH2A1, U2SURP, LAMB2, KPNA2, HNRNPL, TRIP6, RAB21, SF3B2, SH3BP4, NAT1, EIF3B, ARPC1B, NT5DC1, NRAS, BUB3, PDLIM5, ERBB4, CCNY, PNPLA1, ANPEP, SLC25A6, DAAM1, RANBP3, CHMP1A, RRM1, KRT18, KCTD21, NUP205, BCAP31, VPS35, RPS14, THBS1, SHISA2, FUBP1, STK10, EIF3D, GJC1, MGST2, DNAJC8, VTA1, ITM2C, TSNAX, LRRC47, DHX36, SPAST, GSPT2, RPN1, GNA11, APOE, COPS8, IDH2, TES, NUP88, ARSB, RPLP0, FNTA, DDOST, ARF4, DNPEP, JAG1, SERPINB1, GNA13, CALM2, TNFRSF11B, AP3D1, MYO18A, YARS1, ARL8A, PTP4A2, CTPS1, NCALD, DSG2, PSMD2, NARS1, HGS, SLC1A4, MAPK9, ABI1, EIF6, MMP10, PDIA6, SLC3A2, HCFC1, LARS1, NANS, IPO11, RBMX, NUCKS1, DUSP3, G3BP2, EPB41, RAB18, ARPC2, OCLN, EEFSEC, DDR1, H3C14, H4C11, TKT, DDX6, AIMP2, MPST, CPVL, CBR1, YWHAG, PALD1, VDAC1, CYRIA, CHMP1B, PRCP, FUS, RPS11, TMEM43, EPHB3, PHGDH, HNRNPA0, PPP6C, PDIA4, IGF2BP2, MITD1, RPL24, WDR48, EML4, CDK4, SLC12A7, ARL6IP5, TCIRG1, TUBGCP2, HSD17B12, COL18A1, CALU, ACTC1, PRKCB, FAM120A, PURA, ESD, UBQLN2, THRAP3, MYL12B, XRCC5, EXOC7, ITGB5, STAU1, GPC6, TSG101, DYNC1LI1, CFAP298, BAIAP2L2, MARK3, DDX1, DERA, CSK, PROM1, RELL1, HYOU1, CD82, UCHL1, VPS37C, CD99, CNNM4, PHLDA1, EEF1G, EHD3, NOTCH1, ASAH1, GMPR2, YWHAZ, CANT1, FUCA2, JAK1, PSMA1, G6PD, TARS1, FAM234A, SNX2, HDAC3, ESRP1, LY75, CAVIN1, PLEC, ABI2, PGM2L1, AKR1A1, MINK1, MCOLN1, STX8, ESYT1, RP2, INPP5A, PREP, RYR1, ACO1, BROX, CCAR2, RAD23B, COBLL1, EIF2S2, EXTL2, DTX3L, METAP2, CD2AP, EPS8L2, APEH, OXSR1, ERP29, PPID, RPL3, STAT1, PNN, EIF4B, MVB12A, ADRM1, ACTR10, TMBIM1, POLR2B, NDRG3, AP1M1, CPNE2, XPO5, PELI1, ST14, LRPPRC, CTH, PLD3, HSPD1, ACAA2, SPTLC1, HSPA4L, PLPP3, CAPZA1, STX6, PPL, MBLAC2, LY75-CD302, GLT8D1, H4C4, COPB2, HK1, APH1A, ITGA2, PSMC1, PABPC1, TFRC, PITPNB, IARS1, EXOC2, ACTR2, CD44, CSNK1A1, SAP18, SPTAN1, HSPA9, TRAF4, PSMA7, UMPS, GSTM3, GLMN, POLR2A, IFITM3, PSPH, AARS1, LGR4, LRRC1, FLII, EEF1E1, NSF, CCDC175, ST13, RACK1, NCAM1, RAB11B, TSPAN9, DNAAF5, PPA1, TUBB1, H1-3, ITGB1, GLO1, ARRDC1, GMPS, HSPG2, PARP9, ADAM9, SRGAP1, RUVBL2, GMDS, CC2D1B, SDCBP, WDR1, PI4KA, SRSF3, PPM1G, EFTUD2, DCTN2, TM9SF4, AIDA, RBBP4, BST2, SLC12A6, PRPF6, TEP1, ELP1, CD276, SORCS2, URB1, HEXB, LAMP1, PSMG1, CDCP1, GNB4, SFPQ, SMC1A, DHX15, H3C13, GET3, PRMT5, PIP4P1, RICTOR, SCAMP1, SERPINC1, SLC38A2, NIBAN1, MCAM, TUBB6, LGALS3BP, EIF3C, CARS1, PSMB3, CNN2, RTCB, YBX3, CHMP6, SLC8A1, SCRIB, MUC16, ILK, SRP68, TBCB, SDF4, TUBB3, EPHB2, GSTO1, SMC4, DDX47, EXOC6B, RPS9, ABCF1, RPL18, SEC23IP, YWHAB, TMOD3, NHERF2, RAB1B, PSMB4, PPM1A, B4GALT7, CD9, GFUS, SLC20A2, AKT2, KIF3A, TMEM192, SNX5, RDX, GRHPR, GPR107, EPHX1, CAB39, BAIAP2, ADD1, MDH1, SLC26A2, ATP6V0D1, ATP5PO, SFT2D2, SLC39A10, TMOD2, PGRMC1, CTSC, C4A, CKMT1B, EPHA4, ADH5, BASP1, SPP1, EHBP1L1, CORO1C, ARF5, SLC26A6, AGL, RPS24, SUPT5H, GART, MVB12B, EIF2S1, GALNT2, RPL5, DIAPH1, PAICS, MDH2, VTN, EZR, ERGIC1, EIF4E, UQCRC2, HNRNPD, RAB35, RRAGA, ALDH3B1, KHDRBS1, GAA, C4B, AP3M1, DNAJC5, SUGT1, AKT1, GNPNAT1, RAB43, PACSIN2, CACNA2D1, PXN, GIPC1, TRPM4, SLC4A2, CLDN6, KRT6B, PA2G4, DCPH1, RRAS, NPEPPS, IGSF8, ADSS2, DDX17, WDR33, IMPDH2, DYNC1LI2, GLA, SMN2, LOC102724560, STX7, MYO1E, FLVCR1, NAMPT, RPL26L1, DCTPP1, PRKACB, DDX46, NASP, TMED9, PTPN11, ATP6V1A, CSRP1, SULT1A1, KDELR2, TANC1, RHOA, DDAH2, CDV3, SNX18, NUDT5, COPG1, NPR3, PTPRA, CYTH2, ELMO3, TALDO1, TNPO3, GSDME, UPF1, ATP7B, ATP6V1C1, PCBP2, TPM1, FKBP4, PRDX2, SCARB1, OTUB1, EIF4A3, SLC39A4, LANCL2, AHNAK2, DDB1, CAMK2D, CAD, IQGAP2, MCM3, ACSL4, UBA1, FZD7, RAB9A, VAMP3, SLC1A5, RPL13, TBCE, ATL2, ARVCF, SLC25A3, ARHGEF39, FMNL2, VTI1A, CTSD, FBXO17, RAD50, LDHA, TMEM87A, ACTR1B, KIRREL1, NHLRC2, TTLL12, ATIC, HSPH1, RPL10A, SNX3, LRRC59, PLEK, TSN, TRPC6, LIMA1, CA2, GFPT1, SHMT2, PYGB, PRKCSH, SLC7A1, SEC23A, CSNK1G1, HP1BP3, NCAPD2, PSMD1, LRRC8A, SLC44A2, H2AC19, EDIL3, HSPA5, GPS1, PIP4K2A, ATP6V1E1, PAK2, RHOB, CDK5, EEF2, AHCYL1, TUBB2B, ZDHHC18, CUL1, DNAJC7, HTRA1, VDAC2, RPL7A, LMCD1, KLC1, SRSF6, SLC12A9, DNM2, CSDE1, VPS37B, DPP4, ASNS, PSMG2, SEC24C, TRIOBP, KRT9, MVD, SMAD5, EVA1B, AK2, TNFAIP2, SYNE2, ACAT2, COPS3, RBBP7, STON2, SLCO4A1, STX3, IDH1, MAPRE1, RPS6KA1, SKIC2, DDX39B, NPTN, HSD17B10, CD47, GJA1, MYOF, NEO1, ATP1A1, ANXA3, CAPRIN1, TSPAN6, HTATSF1, MAN1B1, PKN2, KLHL14, PELI2, RGS20, CDC50B, UPK3BL1, CSE1L, TUBB2A, VPS25, IPO5, PIP4K2C, GGT1, SNRPA, SRRM2, TUBB4B, CDK3, CHD4, CYFIP1, COLEC12, CPM, PALS1, CRK, PRDX6, PSMB7, SLC4A7, SYNGR2, USP7, H4C6, CHMP5, LNPEP, NF1, H2AZ2, KRT19, RAB23, SF3B3, NDUFS2, RPL8, SORL1, ASS1, ANTXR1, EIF3A, SRRT, SLC7A5, CTBP1, SORT1, OSBP, GNL1, CUL4B, PSPC1, POLR2H, UBE2O, PRPF8, SHOC2, LRATD2, USP5, SCYL2, PELP1, HNRNPA2B1, EHD1, NDRG1, PRKAG2, RHOC, CUL4A, FDPS, B4GALT1, EXOC5, PFKL, CCT6A, RPS16, NOMO2, CBS, SSR4, HBD, EPB41L5, HNRNPH3, PCYOX1, POTEI, LPP, EIF4G1, CAPN2, VAPB, CASK, SCAMP3, H4C2, ANGPTL2, FSCN1, ACTB, RALA, GRID1, SLC30A1, AP2A1, VAMP7, STOML2, COPA, PRKACA, EPS8L1, H1-4, CD58, AQP5, CCT7, TIMM50, NSDHL, NIBAN2, ARL1, DTYMK, CYRIB, SOD1, CACYBP, H1-2, PKP3, BIN1, PCMT1, ADGRL2, ENPP4, SAE1, HNRNPUL2, TXNL1, LUC7L, SPR, ANXA4, RSU1, RPL23A, ANAPC5, NQO1, PEF1, U2AF2, GAPDH, CAV1, RAE1, UROD, PRKAR2A, RANBP2, GLG1, FTH1, MFGE8, ALDH1A1, SET, GNAI3, M6PR, LAP3, TUBG1, CALR, CC2D1A, VPS4B, PXDN, ADCY6, BZW2, GNAI2, ERGIC2, MSH2, EIF3K, SMN1, CLDND1, PPP3CA, OSGEP, APRT, ASL, RAB14, XPO1, HMGB1, CD109, NUDT21, TMEM100, ACACA, COPS4, GALE, SLC2A12, PAK4, ATP6V1H, OLA1, CBX3, CYTH3, ANXA2, MSN, FCGRT, HNRNPH1, SLC6A6, SF3A2, CDC37, MAP4K4, ADGRL3, PFKM, DNM1L, MYH10, EPPK1, SLC12A4, RAB10, MINDY2, QPRT, BCAM, GLS, STX16, WDR4, POTEE, SAR1B, PRKCI, ITIH2, PARVA, UPK1B, TSHR, MTREX, RABGAP1, IPO4, TUBA1A, MET, DCXR, HSPB1, GRK6, GPNMB, TOP2B, SLC46A1, GOLM1, TENM3, APMAP, ACTN1, KIF13B, RPS4X, CLINT1, BLK, FRMD8, SERPINB6, LIG1, SRSF2, FAS, VBP1, BSG, LRRC8E, GNB1, PHACTR4, PLXNA4, MISP, CSNK2A2, TMEM165, NAPA, WDR82, PIP5K1A, CDC42BPB, NAP1L1, STX2, ATL3, STAM2, CCT4, FUT8, VPS26B, RTRAF, NCSTN, TNFRSF10A, STAM, NCS1, PABPC4, ALDH7A1, TAOK1, HMOX2, TSPAN14, SNTB1, PPFIBP1, AP2A2, ATP7A, PTPRG, TUBA1C, ANP32A, PVR, P2RY2, MMP15, ACOT7, ACP1, SRGAP2, APLP2, PLXND1, NPM1, RPS15, BRIX1, FZD2, VPS45, ADAM17, MTHFD1, EPRS1, ENAH, ESYT2, GNAS, PRDX4, DIP2C, TXNRD1, RPL10L, GLRX3, MAP2K2, UXS1, CRYM, SLC39A14, STK26, PLBD2, PARVB, DPP3, C5orf15, SPINT2, RAB3B, PPAT, MCM7, LRP1, GOLIM4, SNRNP70, CCT3, TWF2, GTF2I, ADAM15, APPL2, ERBB2, DDX19B, MAP4, PPM1B, RPS2, DNASE1L1, HNRNPDL, PSAP, LYN, SLC7A11, HMGB2, RPL28, BMPR2, AIMP1, PSMA4, PCNA, GOLM2, CRISPLD1, CLU, CSNK1D, CPNE8, AGTRAP, CHP1, RHOF, STX10, DIP2B, HNRNPM, LASP1, FBLN1, ARHGEF16, RFFL, PIK3C2A, PDCD6IP, TRIM25, PPP1R7, USP9X, KRT2, LAMTOR1, MEST, CPNE1, ACTR1A, HMGCS1, SMC2, RPS17, PLCB3, CKAP4, NAA15, ARL15, GPRC5A, CD81, RANBP1, CAT, HNRNPAB, BAG5, MAN1A2, KRAS, SSB, CNKSR3, TNFRSF10B, PLS3, NXN, TMED10, TACSTD2, CAPN5, APOB, GALNT3, ATP2A2, KTN1, STUB1, HUWE1, FKBP15, NAPRT, RPA1, SH3GLB1, UBA6, CDC50A, CKMT1A, ATP6AP1, RPL13A, RDH11, SMS, CNN3, MPZL1, COPS2, RPL17, MMS19, CMPK1, BAG2, AP2B1, UBA5, OSTF1, SCRN2, DLG3, CLTC, RAC3, DDAH1, SEMA3C, ANXA1, DPP7, H1-0, MAP2K4, PSMD4, TMED4, AP1B1, FGD4, MAPK1, RFC5, DDX4, MAVS, JUP, DSTN, RPS6KA3, PAFAH1B3, HLA-A, SPTBN1, MCM4, COPE, RPS13, RBM4, RNF103-CHMP3, RPS5, TXNDC5, CHMP3, C9, ANXA11, CRIP2, TLN1, H2AC4, STIP1, HEG1, PTPRC, CORO1B, DNAJA2, ABCE1, NUMBL, FERMT2, SLC4A11, PRDX1, CD63, PLAA, PECAM1, HARS1, PYGL, CLIC4, SPRY1, PTK7, CALM3, IQGAP3, IMPA2, RAB4A, UBTD2, ENO2, CCDC25, HBA2, SRI, GSN, MARK2, TOM1L2, ATP6V1D, PGK1, FAM171A1, EXOC8, RRS1, SUSD2, ANXA6, CCT2, ZYX, NPR1, CHMP2A, CDK1, GPX4, PPP1CB, HNRNPR, ANK1, ATP1B1, ATP2B4, VAT1, PFAS, PPP1CC, ATP6V0A1, ATRN, NIT2, CRYZ, SLC16A3, ARHGEF7, SH3GL1, YWHAE, HRAS, RPS3A, SMPDL3B, MMP14, DDX5, UEVLD, TMPRSS4, ITGAV, SLC12A5, RPS18, COASY, CPD, CTBP2, SLC7A8, HSPA1A, CUL2, ACBD3, XRCC6, MYO1B, CYFIP2, HAT1, PTPRF, EGFR, YWHAQ, SEC23B, HSD17B4, AP1M2, MBNL1, DENR, SLTM, RTKN, LAMA5, PLD1, ERBIN, ECE1, GGH, AKR1C1, ITGB3, PRPF19, TSPAN4, MAN2B1, ACLY, PSMC5, DAG1, CHMP4A, SNX27, SEC24A, SMARCE1, PARP4, ABHD17B, TMEM33, PLS1, CTTN, TTC7B, GBF1, RACGAP1, MYL6, EEF1B2, RSL1D1, PGM5, GNAI1, HSPA4, YKT6, NECTIN2, GSTM2, RAB2A, PALM, HBA1, LSS, PPP2R5C, MCTS1, FARP1, RPS7, ACTR3, KRT1, TBCD, SEC31A, NONO, SERBP1, GDA, PPIA, XPOT, PLIN3, ATP13A3, ARPC4, TRAPPC3, DLG1, CD24, H3C15, TPI1, BAG6, H1-10, ALDH18A1, CSTF3, TRIP10, NHSL3, PIK3R1, RPN2, PPP2CA, RAI14, VANGL1, EXOC3, TCOF1, AHCY, IQGAP1, PARP1, ECH1, TOM1L1, SLC7A2, QSOX2, TMPO, PHB2, TMED5, RECQL, CLTRN, OGFR, SNAP29, TYK2, DCBLD2, HDGF, FEN1, SHTN1, GID8, IPO7, PTBP1, ARPC4-TTLL3, H2BC13, SLC1A3, EPB41L2, MCM6, RPS8, FLOT1, FARSA, H4C1, SLK, RAB5A, CAPN1, FLNA, CFL1, RPLP2, WDR77, PPP1CA, PAPSS1, ICAM1, SRSF9, DOCK7, SRSF1, PNP, HCK, RAP1A, TPM4, SCARB2, TPCN1, PDIA5, SMARCB1, INSR, GCLM, ARF6, KIFBP, RFC3, NUCLEOLIN, CLDN4, RTN4, RPL19, HMBS, TSLIG3A, LSR, IGF2R, UBE2K, MATR3, SLC12A2, SBDS, PKP4, HYAL2, HADH, RPL10, PHB1, SLC39A9, ADAM10, ACSL3, CDH6, YES1, NMT1, XPNPEP1, RAB8A, RAP2B, PGAM1, ARAP1, LDHB, SEC22B, EIF5A, GPC4, CNP, SRM, MYADM, ALDOC, RUVBL1, ERP44, NAPG, ARFIP1, UBQLN1, ARPC1A, PRDX5, SFN, MYH14, LMAN2, PAFAH1B2, CLNS1A, ANKFY1, EEF1A2, SHPK, PDXK, CCDC50, DNAJA1, ITGA6, PRKCA, ZC3HAV1L, SNRPB2, ASMTL, HM13, HADHA, PSMD14, MACROH2A2, CHMP2B, FARSB, NEDD4L, RTCA, EIF4A2, TPP1, SYPL1, GNB2, TRIM28, NME1, EEF1D, STAT3, COL12A1, TMEM117, DBN1, SPRYD7, PARD6B, KYAT3, MLEC, GEMIN5, PRKRA, VCP, SNAP25, DSP, ATP6V0A2, YBX1, RPS25, CHMP4B, SYNCRIP, AFDN, PLXNB1, HOMER3, HDLBP, XPR1, RCC2, PM20D2, OPA1, PEPD, ZDHHC5, TOMM22, MYO1D, DBNL, ATP2C1, PSMD12, SQSTM1, PKM, CALM1, LRBA, GPD1L, RHEB, LDLR, PPT1, DHX9, C3, PITPNA, TPD52L2, EIF3G, TGM2, DOCK1, ARHGAP8, ATP11A, VWA1, RAP1B, UBE4A, UBA2, TRIP13, EPB41L3, LMNB2, SLC44A1, KRT77, RAN, NOTCH2, THOC1, WDR11, TTC7A, STXBP6, HPRT1, CCS, AKR1B1, SUCLG2, APEX1, RAB3D, EMG1, DARS1, RRAGC, SF3B1, ACOT1, RAB32, VPS36, CP, PSMD13, SLC34A2, LRRC8D, SLC39A6, HNRNPK, SCIN, ITGB8, PRSS8, LANCL1, PSMD11, YIPF6, KRT7, ECPAS, SORD, UBTD1, RAB2B, WASF2, H4C9, RPL12, IDE, DNAJB11, SCCPDH, ALCAM, RAB13, EGFL7, GSR, PDLIM1, PLXNB2, VPS51, NFKB2, RPL27, RPL4, VASP, XRN2, H2AC18, SNX9, WASHC5, ARHGAP1, SPTBN2, IL1RAP, ADGRE5, SYMPK, PTPN23, FLNC, COMT, KPNB1, ATP5F1B, PSMC4, SGTA, LTA4H, RBM12, SNRPB, PDCD4, TM9SF3, EIF3M, ATP2B2, ARPC5L, MTA2, PPA2, SEC24B, UGCG, TJP2, EPB41L1, NUP43, HEBP1, EEF1A1, ITGA5, HS2ST1, AP2M1, CD46, UBXN1, PSMD10, KIAA0319L, YWHAH, ARHGDIA, BZW1, GANAB, MRI1, CHORDC1, RPS3, PCBP1, EIF5B, ILF2, KARS1, UBR4, CAPNS1, BABAM1, LYPLA2, ADK, CAPZB, LTF, PDIA3, RPL17-C18orf32, MAN2A1, SLC29A1, CS, TUBB4A, EPHA1, PSMD7, GOT1, NPC1, NAGA, TTN, SDHA, GMPPB, RAB1A, DNAJC9, TNPO1, NIPSNAP1, ARL3, CLDN5, SRP54, HDAC2, MARCKS, MPP7, HSPA8, RAB6B, VPS26A, ATP1B3, RAB12, CRKL, APP, AHNAK, EXOC4, FAM3C, NUMA1, FNBP1L, ATP2B1, GSTP1, FERMT3, RAB7A, PTGR2, PTRH2, PPIB, CAPG, VTI1B, MYO1C, KDM1A, UBB, POLR1C, CD200, GOSR1, PTPRK, CYB5R3, ERMP1, VCL, RAC2, GPI, MTMR10, SF3A3, B3GAT3, RHPN2, LGALS3, SLC9A1, SPECC1, RALY, PSMB1, RPS6, HSP90AB1, C6orf163, GLUD1, RANGAP1, PSMA2, EIF3I, PGLS, ETF1, RAP2C, RPL15, RAB22A, TMEM9, SPON1, H4C8, ABCC1, H4C16, MYH9, PSME1, GYS1, H1-1, RPL11, NOP58, PTGR1, ADGRG1, POR, VARS1, SCAMP4, RPL18A, TCEA1, CLCN5, SNRNP200, SMC3, GBA1, MAPK8, USP14, PTP4A1, RPS10, TIPRL, PSMB2, H4C13, ADSL, GDI1, BAIAP2L1, PPP2R1B, NAE1, ITGA3, ACSS2, SLC16A1, NAT10, SKP1, PSMD6, ACTN4, MVK, SNX1, F3, HACD3, NUDC, GNPDA1, LAD1, CAP1, FN1, HEXA, USO1, CLIC5, RPS27A, CLN3, PTTG1IP, CBX5, FAM171A2, MVP, IFNGR1, CA12, AGRN, LMNB1, ITGB4, SERPINH1
